Paper: PMC11256635
Gene lists read by software from the paper's tables and supplementary files (Rummagene). Names were converted to human gene symbols, whatever the organism studied; row order is not kept.

Column: 12987_2024_555_MOESM4_ESM.xlsx-Additional_Table_4-Names
Genes (1252): GANAB TREM2 SUN3 TCN2 MIA GFRA3 PTPRS SST TRHDE NDRG2 PCDH17 CTBS CDH2 NLGN1 EMILIN1 MAN1A1 CD200 SEMA4D UBB ADAMTS4 LAMA5 HLA-G FCGR2C EMILIN3 CNTNAP2 SCG3 PLTP APOC1 PCSK6 ESAM GPLD1 NOTCH2 ECM2 B3GNT9 CD109 MAN2B1 CD93 ARMH4 NUTF2 SPP1 JAM3 IGFBP7 DIPK1C TFRC TPBG PPP5C SNED1 PAPLN APOA2 CNTN6 ELN SEMA4C VSTM2A TMEM132C PLGLB2 PPIAL4D CTSO NPDC1 EFNA3 ACTB PZP KRT18 CDH1 SCN4B KLK7 KIAA1549L LOC102723407 CD81 BCAN CPN1 AMY2B PCMT1 SIL1 MAN1C1 BCHE S100B PITHD1 ST8SIA3 CCER2 NXPH1 GRN RAB1B CEMIP SQSTM1 LCAT YWHAZ PGK2 UBA52 FAIM2 S100A7 ADAMTS8 ZNF648 CDH5 CDH11 CST6 PLA2G15 PLXDC2 CLUL1 FGFR1 AHSG SLITRK4 HAPLN4 PTPRR CRELD1 B4GAT1 LCP1 FAM20C RARRES2 GOT2 ST6GAL2 GOT1 APOM WDR1 CALY CD14 SERPINA6 MAPT ORM1 CTSC ALDOA FLNA ABCA2 SORCS3 C16orf89 MLEC PLBD2 RNASE1 SCUBE2 MAN2B2 CHAD CALM1 FITM1 LGMN C8B SRPX CCDC126 GAP43 F10 BGN EGFR LDHC PHLDB3 PREP SORCS2 FRZB FAP TGFBR3 NRN1 HSPA8 EMILIN2 NCSTN HSPA1A PFN1 NRXN1 C1orf56 CNTN4 DDR1 HS6ST1 GABARAPL2 EFEMP1 PTPRN2 SPINT1 SBSN PPIB FGFR3 EXOC3L4 IGF2 PDIA3 DIPK2B FBLN7 CLSTN1 PTPRT HSP90B1 HEG1 PODXL2 MCAM C1QTNF1 IGFBP4 A1BG ACE LMAN1 HSPE1 GALNT2 SIGLEC5 MT1G LAMB1 NID2 PSAP GALNT16 ICAM2 MB TNC IFI30 GPC1 CACHD1 LAMP2 UNC5D PRAP1 IGFALS CTHRC1 CNTFR PPIAL4G STMN4 HGFAC SERPINF2 CD9 FKBP1A APOD PGM1 GPC4 ACTG1 CHGB C8A YWHAE ST8SIA5 PLD3 CPAMD8 GMFG SELPLG SERPINA5 PPIC CCK PLGLB1 XYLT1 ALDOC MRC2 ITIH4 PGLYRP2 TMED4 KLK6 CRYM C2 RIDA CDH9 PLXNB2 FOLR2 SNCA SOD2 PDIA6 CCL14 NDRG4 MGAT5 PI16 FSTL4 HAVCR2 MAN1A2 MFAP4 S100A6 DEFA3 HS6ST2 CP VWF CNR1 LTBP2 LAMP1 C1S PDYN GASK1B C1R CRHBP RMDN3 LSAMP HS6ST3 SHISA6 DMXL2 SEZ6L C1QTNF4 EFNB2 OLFM1 TK2 CKB CLU CA11 COL5A1 COL15A1 TMSB4X LRG1 HYOU1 FRRS1L PAMR1 KIT CA2 CNTNAP4 PPIAL4E DPT CACNA2D3 CTSF CHID1 LDHA NAGA FBN1 AMBP KDM2A FABP5 PIGR COLEC12 FABP3 KCTD12 GAPDHS CRISPLD1 SKP1 VAPA KRT222 APOL1 CBLN1 MSN BASP1 XAB2 PRNP BCAM MGP SERPINA10 MT1A SHISA4 GAS6 S100A1 TPI1 MST1 VAT1L GALNT17 UBE2L3 RNF13 SORCS1 CHRDL1 SIRPB1 SLPI CADM4 LDHB OAF ACYP2 APLP1 MAN2A2 NTRK2 VMO1 SERPINF1 ULBP2 PRSS23 CLASRP CD320 LAMA4 C7 ZP2 APCS CAMK2B CD55 LILRA2 UCHL1 B3GALNT1 SLC39A10 SERPINA7 MMRN2 ITIH2 FMOD MXRA8 LRTM2 NCAM2 SMOC1 RNASE2 QSOX2 SH3BGRL3 COCH PCSK2 ENPP5 ENPP6 PDGFRB FSTL5 CUTA NTRK3 ASAH1 NSF CFD CACNA2D1 ATF6B GINM1 RGMA NOTCH3 CFP INPP5D MGAT1 TMEM132B QSOX1 C1QL3 WBP2 CRB2 ACTA1 TNFRSF21 ALB TIE1 NELL1 CHST15 CENPF SERPINA4 BMP6 PLOD1 TF SELENOF SPARC MAG TMSB10 NICOL1 EIF4G3 SIRPA CST3 IFNAR1 CTSS CAT HFE ENDOD1 PGAM1 CFHR1 SIRPG ADGRB1 CA10 GC LMAN2 SCG2 GRB2 PDIA4 CANX TGOLN2 NCAM1 HSPG2 TAC1 CAMK2A EPHA7 KRT1 HBZ JCHAIN NBL1 SSC5D SCG5 SEMA6B OMD C3 BLVRB PCDHGC3 C11orf87 SHBG LDHAL6A CPXM2 NXPH4 FUCA2 LYNX1 TYRO3 ITGBL1 CRABP1 MFGE8 A2M KITLG IMPA1 PRG4 TUBA1A SHISA8 HTRA1 GALNT13 CSTA FURIN MYDGF S1PR1 RAD23B RAB35 CHL1 NQO2 FRMPD1 CADM2 ABCB9 TAC3 COL3A1 CAPG TBCA GPR37L1 LRP8 SLC38A10 MT3 MDH1 MT1B BMP1 SOD3 COL6A1 CSF1R LRP1 NTM TMEM132E CBR3 PON3 PRRT3 CSPG4 HSPA13 CDH22 POFUT4 C5 FGA FUCA1 ABHD14A DSG2 SERPINA1 PRSS1 PDGFA SIAE C4BPB LAIR2 F11 LCN2 CHST10 DPP6 SORT1 HK1 TMEFF1 ASTN1 MEGF10 CNDP1 GOLM2 MT1X DEFA1 ATOX1 FGL2 COL18A1 YWHAG TFPI TPP1 CYTL1 COL6A2 OPCML VGF CTSV VSIG4 ADAM22 PON1 APOH PRRG1 IGSF1 C1QA FGG PLG C4B PTPRN CLSTN3 PRRT2 EPHA5 APOA1 NPC2 PEBP4 TXN GRIA4 B4GALNT1 GRIA2 THBS1 DES AKR1A1 BTD KLK11 PCSK1N GLRX NELL2 TPD52 KNG1 LYZ MMP17 ECRG4 STK31 SERPIND1 PRSS2 METRNL CDH13 CD99L2 UBQLN2 PRCP APOC3 EFNB1 POMGNT1 SPINT2 IL6ST B3GNT2 CXADR AMY2A NPTX2 CHIT1 ITGA7 LRP1B PEPD CBLN4 CFHR2 CPM DCN L1CAM NUCB2 HEXB FAM234B USH2A C1QC COL28A1 SFRP4 CYCS ANPEP TIMP2 PTGDS AFM ANXA5 TMSB4Y HBA1 DAG1 MT1F DCC HEPACAM NUCB1 ERBB4 PCDHGC5 VWA1 CDH4 BPNT2 CPQ GNS EFCAB14 PLS1 LYVE1 CNTN2 CRTAC1 ADGRB3 PRKCSH FBLN1 NSG1 CRISP3 CA4 VNN1 ADAM9 VCAM1 GALNT18 IGFBP3 ITIH1 CNTNAP5 ACTA2 SH3BGRL NPTXR CD59 BLMH MATN2 AGT MIF TMPRSS13 CD99 TALDO1 NLGN4X KRT9 TMEM132D NPPC PDGFB EXT2 FSTL3 PRDX1 CPB2 OGN KRT26 FTH1 KRT16 GALNS TPM1 GALNT15 PLXNB3 SEMA4B SDF4 PNOC ROBO2 F5 NPY SELENBP1 EPHB6 KRT5 IGLL1 LRRC4B IGSF21 TEX15 VSTM2B TNFRSF12A RNASET2 COL4A1 CD5L PLD5 PKM NID1 F12 SF3A1 NRCAM LRP11 PTPRZ1 TKT PROZ CCN2 COL6A3 DOCK10 YIPF3 SEMA3A AXL SPARCL1 ACHE GALNT7 CFH NPTN LAMA2 CPB1 GDI1 KIAA0319 MDH2 FAM171A1 CPN2 NEGR1 PCOLCE PROCR LBP PBXIP1 ASPH C4BPA ITM2C MAN1B1 MMP2 RTN1 CSF1 AQP4 DDAH1 MINPP1 NLGN2 MANEAL DSC2 SMPD1 SPINK1 PTPRD ATP6AP2 IFNAR2 LFNG COMP PGAM4 CLUH MERTK GALNT10 SAA2 ICOSLG SULF2 KRT24 ECM1 CFB CAMK2D TPM2 SPON1 YWHAB SLITRK1 GLOD4 FCGR3A PTPRG THBS2 DGCR2 PPIA HBD TIMP4 AJAP1 COL1A1 CLIC1 DRAXIN PLXNA1 IGLON5 CHST8 B4GALT1 EPHB2 ADGRL1 APOC2 HEXA RTN4RL1 UACA TAFA2 CSF2RA CDH3 CFHR3 GAPDH SNCG PCDH1 BSG HDHD2 C1RL TUBA1C A4GALT VCAN NAXE NEU1 FBLN2 LSR ADAM15 LUM VAMP2 FCGBP PGRMC2 PPIAL4C GGH GSTO1 TGFBI MASP1 AEBP1 NEO1 ING2 TTR DPP7 OLFML2A DTD1 NEDD8 ITIH3 SELENOP UNC5B C1QTNF3 STAB1 LGI1 GPX3 GALNT1 NPM1 EFNA1 SAA1 CEL SLC6A1 HAPLN2 PAM IGSF8 RCN2 PPIAL4A DCD RCN1 PALM SERPING1 ISLR FCGR3B JAM2 MDN1 ACTC1 STMN2 MT1E ITIH5 ORM2 S100A4 LAMC1 PLEKHB1 ENO1 CLN5 GSTP1 WFDC1 PVALB ST6GALNAC1 FGFR2 ENO2 IL18BP PCDH8 MGAT2 KIAA0319L SLC5A5 OPTN GDA PTPRJ ADGRB2 FSTL1 STX12 NECTIN1 EFEMP2 QDPR THY1 XPNPEP1 SEMA3C ADAMTS1 CTSA EXTL2 SPINK6 CXCL16 TXNDC5 KRT2 MANBA IGLL5 ENPP4 SEMA6C PIK3IP1 FCGR2A NRP1 ANG B2M DMKN OXT SPRING1 ANXA2 ITM2B CTSB CDH6 CHI3L1 VASN MDK SIGLEC14 SERPINC1 PRDX2 ACACA EFNB3 HYI NGFR PGLS SERPINI1 MPZ PRKAR1A DLD PLOD3 PARK7 UBQLN1 STC2 LAIR1 HP RGMB PROC WFIKKN2 IGFBP6 LTBP1 ROBO1 SEMA6A PRDX6 MT1H GOLIM4 F2 CA1 HPX LRRC4 ARSA GALNT6 NTNG1 HSPA9 COL1A2 CTSK CDH15 CDH10 LY6H PIANP F9 CPE CDKL1 RTN4RL2 SLITRK5 EPHA4 LINGO1 CBLN2 OLFM2 POTEI RBP3 SYT1 LRRTM2 PRDX4 CPD WFIKKN1 SLC3A2 GDI2 CTSL RTN4R SEZ6L2 CDH18 FGB RNASE6 OLFML3 GPI MAN2A1 TMEM25 C8G TNXB IGFBP5 SPON2 LAMB2 LOC102724971 ABI3BP COL12A1 CADM1 HPR TUBA1B LTBP4 APOE CNTN1 APOA4 SEMA3G MMP11 FCN3 ERP44 PCSK1 BDNF P4HB GLG1 PLXNB1 COTL1 HSPA2 CFI ADAM11 DPP10 MEGF8 SERPINA3 MXRA7 CALB2 RAB1A GSN ACAN PEBP1 NRGN CBLN3 CLSTN2 THBS4 ANGPTL2 TMEM132A RELN EXT1 PCDH7 ATP1B1 SOD1 QPCT SELENOM NPEPPS ADAM23 CARTPT ALDH1A1 SHISA5 APP FAM3C SEMA3F SYT7 MFRP MOG HPRT1 VWC2 ISLR2 YWHAH CBR1 ACTG2 PCDH10 GPNMB EPDR1 OMG PCDHAC2 SAA4 SCGB1A1 IL1RAPL1 APOB NDST1 ENPP2 CELSR2 MIA3 ACYP1 CADM3 IGF2R TAFA5 POSTN AZGP1 ADIRF LIPA GOLM1 WDR11 MDGA2 PLD4 COL14A1 F13B GGCT GSS NCAN SEMA3B PTN GMFB PGK1 HSPA5 PDGFD CANT1 DNASE2 NRXN3 GM2A CACNA2D2 PTPRK TWSG1 CLEC3B NPTX1 PROS1 SEZ6 SUSD5 ICAM1 NEFL NRP2 SRGN SORL1 DNAJC3 PGRMC1 HABP2 CDH7 TGM4 ALDOB COL4A2 UQCC4 SGCE CSPG5 DNAAF1 ICAM5 GLO1 LRRN1 ADGRL3 LGALS1 C4A KRT10 PLXNA2 NRXN2 CLIC4 AP2B1 CD248 GBA1 KLKB1 PTPRF ACTBL2 DKK3 MGAT3 VIM NFASC CD163 HBB APLP2 PRELP SCN3B MDGA1 C6 GPR158 IDS METTL18 ALCAM ANGPTL7 SCRG1 HLA-DRA GFRA2 ATRN CALR EPHA10 RECK DNER PILRA LTF RPS27A TMEM59L VCL CLMP SMPDL3A MSTN PLXDC1 UBE2V1 CSTB APOF VTN GPR37 UGT8 WFDC2 SPOCK3 SEMA6D TATDN1 PENK LGALS3BP MEGF9 KRT12 SMPDL3B NAGLU FETUB POTEF F13A1 UNC5C GLDN CALB1 C9 SLC34A3 ADAM10 SEMA7A AGRN CHRD TNNC2 PVR SERPINB6 MELTF C1QB TNR CGREF1 CHGA PPT1 PCYOX1 JAG1 CPVL POTEE TMED7 MANSC1 DLK2 DDB1 ATP6AP1 CTSD TAGLN3 SERPINE2 MYOC STMN1 DSC3 KRT14 CDH8 GNPTG NCMAP GNRH1 FAM174A FBLN5 TMCC1 B4GALT5 MT2A CXCL12 NENF ADAMTS2 FSCN1 GDF11 CFL1 RBP4 GAA PSAT1 FAT2 HRG IGFBP2 MSLN HSPB1 DBI AP2A2 IL1RAP CLEC11A FN1 XXYLT1 DLST PCDH9 CETP CHI3L2 KRT6B SLIT1 TAGLN GZMH SPOCK1 SELL TRIM3 CTSH TIMP1 SPOCK2 MARCKS CTSZ METRN ADA2 MMP14 AGA UBC RNASE4 CNTN3 GNAS SCUBE1 ERAP1 EDN3 FOLR1 PTPRM HYAL1 CD44 LGALS3 MRC1 ART3
